Paper: PMC11286765 (part 4 of 8)
Gene lists read by software from the paper's tables and supplementary files (Rummagene). Names were converted to human gene symbols, whatever the organism studied; row order is not kept.

Column: 41598_2024_68109_MOESM2_ESM.xlsx-Myeloid_Clusters-Unnamed_5
Genes (201): RPS8, HLA-DPB1, CD14, HSP90AA1, RPL35, RPS7, FPR3, CCL4, GPR183, RPL23, RPS3, C1QB, CTSB, TMSB10, HLA-DRA, CD81, CAPG, OLR1, RPS13, MS4A6A, RPL35A, RPS16, CTSC, RPS23, GPRIN3, CALR, RPL10, AXL, EEF1A1, CTSZ, C1QC, VSIG4, RPL36, RPL21, DUSP2, NR4A2, C3AR1, HSPA8, RPL19, RPL13, C3, RPS28, DBI, RPL12, RPL27, TMSB4X, TPT1, RPS15, RPL5, SLCO2B1, RPS27A, CXCL3, RPL37, LIMS1, RPL29, RGCC, RPS15A, RPL38, PTMS, RPS10, RPLP2, NPC2, HLA-DQA1, RPL14, RPL18A, CD86, TUBA1B, SLC25A5, ABL2, CYCS, RPS12, HLA-DMA, HSP90AB1, PPIA, HLA-DMB, COX7C, HAVCR2, CD83, PRDX1, RPS2, LGALS1, AKR1B1, RPS29, HLA-DPA1, HLA-DQA2, VAMP8, HLA-DQB1, HBEGF, RPS3A, AIF1, RPS25, RPLP0, APOE, YWHAH, RPL31, METRNL, MAFB, KCTD12, ARHGAP18, RPL28, RPL27A, RPSA, RPS27, CSF1R, ANXA5, RPS19, SLC16A10, RPS11, ANXA2, RPL37A, NPM1, CD68, RPS5, RPL7A, GSN, EEF1B2, RPL13A, RPL23A, ITGB1, RPS20, A2M, LAIR1, RPL9, ZNF331, IER3, APOC1, RPL41, PLAU, RPS24, CALM1, RPS4X, POMP, ALCAM, RPS21, RPL10A, SLC1A3, RGS1, RPS18, RPL26, HLA-DOA, HERPUD1, FCGR3A, PSAP, RPL36A, SGK1, MFSD1, CLEC5A, RPL15, RPL18, DAB2, PPT1, RPL8, RPS6, ATP6V1F, MS4A7, RPL3, GPR34, PTMA, GRN, RPL22, HNRNPA1, C1QA, RPL32, CD63, RGS10, RPL34, SERF2, YBX1, EIF4A1, CTSH, MSR1, RPL11, CST3, CD74, ATP6AP2, RHEB, REL, TMEM14C, RPL39, GPX1, RPLP1, FCGRT, TGFBI, RPS14, NR4A3, BHLHE41, GPX4, PLXDC2, CCL3, NDUFB2, RPL24, PLAUR, HLA-DRB1, CREM, CXCL16, MS4A4A, CXCL2, FCER1G, TREM2, ATP1B3, CD163

Column: 41598_2024_68109_MOESM2_ESM.xlsx-Myeloid_Clusters-Unnamed_6
Genes (198): H3-3B, RPL34, HMGN1, VWA5A, HPGD, BEX4, TSC22D3, RPL23, RPL35, NSMCE1, RGS13, GATA2, SLC26A2, HSP90AA1, RPL13, RPL7, CTNNBL1, RPS27A, NPM1, TIMP3, MT-CO2, TENT5A, JUND, RPLP1, ITM2A, PEBP1, ADRB2, H4C3, RPL29, RPS13, RPL9, RPL36AL, TPSAB1, MAOB, EEF1A1, LMNA, RPS7, SPACA9, RPL12, TOMM7, RAC2, MT-ATP6, CNRIP1, ANXA1, RPL26, NOP53, CD69, EIF4A2, SAMSN1, BTK, RPL30, HMGB1, BACE2, MLPH, RPS29, RPS28, RPL11, MT-ND4, RPS4X, CALB2, SLC18A2, TSEN54, RPL6, CAVIN2, KIT, MT-ND2, ALOX5AP, DDIT4, RHOH, HNRNPA1, EEF1B2, RPS25, FXYD5, RPL23A, AREG, CLU, RHOBTB3, RPS20, RPS27, RPS11, RPL27, STMN1, BMP2K, RPS12, RPS19, RPL37A, CD82, RPS3, SOCS1, RPS15, RHEX, ARHGEF6, UBB, RPS3A, C12orf57, LDHB, NACA, CD9, SYTL3, GRAP2, ATP5MC2, HPGDS, RPS18, IL33R, ID2, RPL8, SMYD3, RPS21, HNRNPA2B1, RPS2, MT-ND5, RPS15A, RPL7A, CKLF, RPL15, CLIC1, COX7C, CPA3, RPS23, RPL22, RPS6, MT-ND3, LTC4S, GCSAML, RAB27B, RPL10, PRKCA, SLC45A3, FAU, RPL31, RPL32, SLC44A1, ITM2C, FOXP1, AKAP13, RPL21, RPL10A, RPL38, MT-CYB, OST4, CAPG, RPL24, RGS1, LMO4, MS4A2, ATP6V0A2, RPL18, VIM, SARAF, JUN, TSC22D1, RPL39, SUMO2, RPS8, PTGS1, RPS14, RPL5, COXFA4, BTG1, RPS26, GNPTAB, MT-CO1, RPL14, CD63, RPL41, LAX1, RPL36A, ARHGAP18, CIRBP, RPL36, SRSF7, LAT, RPL3, RPL19, ALDH1A1, LEO1, RPL27A, IL18, HDC, RPL35A, RPLP2, RPS24, ACSL4, PTMA, ARHGDIB, ZNRF1, RPL37, LAPTM4A, TESPA1, PBX1, RPL18A, SRP14, GALC, HSP90AB1, RPSA, RACK1, RPS10, RPS5

Column: 41598_2024_68109_MOESM2_ESM.xlsx-Myeloid_Clusters-Unnamed_7
Genes (201): VAMP8, RPL6, RBM3, COMMD6, CD1E, EIF3K, RPL28, TMEM14C, CLIC2, SLC25A3, RPL5, RPS28, COTL1, BTF3, RPL7, EEF1B2, EIF3L, EIF3H, RPS12, CCR6, RPL11, SLC25A5, CD1C, RPL9, NET1, PPIA, RPS27, SERF2, TSPAN33, RPS6, HLA-DPB1, RPS25, COX4I1, RPS27A, EEF1G, RPL12, TPT1, RPL29, RACK1, APEX1, APRT, CIITA, MZT2A, LY86, RPL26, RPS15, SUSD3, MCOLN2, HIGD2A, RPS21, HLA-DRB1, CDK2AP1, NME2, PARK7, RPS5, CPVL, RPS9, RPL19, NDRG2, RPS13, GSN, RPL23A, FAU, ABI3, TMSB4X, RGS10, S100B, RPSA, BRK1, PSME2, HLA-DRA, ACTB, COX7C, NPM1, RPS11, SLC25A6, RPL36A, AFF3, SUB1, RPL32, SEPTIN6, RPS3, RPL30, RPL22, SMDT1, RPL14, RPS26, GSTP1, TMSB10, RPS29, HMGN1, RPS2, TUBA1B, RAN, RPLP2, RPL37, RPL39, HDAC9, NUCLEOLIN, RPS23, RPS10, RPL3, GAPDH, RPS14, CRIP1, RPS19, RPL13A, HLA-DOA, RPL27, MYL12A, PTRHD1, FLT3, LGALS2, RPLP0, EIF3E, RPL8, PPP1R14A, EEF2, YWHAH, PKIB, PTMA, LSP1, HLA-DMB, NOPCHAP1, PLD4, RPL31, LSM7, RPL21, CD74, HLA-DQB1, HNRNPA1, CD1D, UCP2, PEA15, HLA-DMA, RHOC, RPS4X, UBA52, RPS24, COX5A, RPL10A, CST3, NACA, EEF1D, RPL18, ARPC1B, RPL41, SPINT2, ALDH2, HSPA8, GDI2, LDHB, RPS8, RPS15A, HSP90AB1, RPS18, RPL38, RPL17, CLEC10A, RPL24, CFL1, RUNX3, HLA-DQA2, ACTG1, RPL23, HINT1, SNRPF, RPL35A, UQCRH, SLC38A1, RPS7, RPL36, PAK1, RPL4, SAMHD1, RPL34, RPLP1, RPL13, FCER1A, RPS3A, GPR183, HLA-DQA1, HLA-DRB5, RPS16, RPL10, RPL7A, EIF3F, NAP1L1, PABPC1, PPA1, RPL27A, MS4A6A, EEF1A1, RPL35, RPL18A, CTSH, HLA-DPA1, EIF3M, RPL37A, YBX1, RPL15

Column: 41598_2024_68109_MOESM2_ESM.xlsx-Myeloid_Clusters-Unnamed_8
Genes (191): NCF1, R3HDM4, NADK, STAT5B, ACSL1, CDC42SE1, FMNL1, ITM2B, PXN, AMPD2, RGS2, TSC22D3, HYCC2, RASSF3, HCAR3, STAT3, RAB11FIP1, IFITM2, C1orf56, AQP9, FFAR2, PTEN, IFIT3, USP15, TNFRSF10C, DOCK5, NABP1, SORL1, STEAP4, TMEM154, TNFSF10, CAMK1D, MBOAT7, APOBEC3A, GCA, LYST, SLC43A2, S100A9, CNN2, LRRK2, INKA2, SERPINA1, RNF24, H3-3B, G0S2, KCNJ15, VSIR, TXNIP, FYB1, ATG16L2, LRG1, IFIT2, ZDHHC18, SECTM1, CLEC4E, PGGHG, STX3, NUMB, MX2, H3-3A, BCL2A1, CSF2RB, LST1, SP110, IL6R, SLC6A6, VMP1, HLA-B, PHC2, FRAT2, TLE3, DENND3, HLA-C, MXD1, SEC14L1, SMAP2, ARHGAP26, SELL, FCGR3B, ADAR, NFKBIA, MNDA, IRF1, SMCHD1, ARHGAP9, TAGLN2, WIPF1, SOD2, ABTB1, TNFAIP2, CSF3R, IER2, EFHD2, PELI1, HLA-E, DDX60L, CREB5, RIPOR2, GBP5, TUT7, CXCL8, EVI2B, YPEL3, DEFA3, CMTM2, ITGAX, UBE2B, JUNB, RYBP, MCL1, RNF149, SSH2, ICAM3, RESF1, IL1RAP, CEP63, ADGRG3, TNFRSF1B, ISG20, GBP1, SAT1, VASP, CPPED1, PREX1, CFLAR, FPR1, NIBAN1, XPO6, P2RY13, ADAM8, PARP9, FCGR2A, BOD1L1, LYN, LTB, ALPL, BTG2, TAP1, KATNBL1, MSRB1, IFITM1, IL1R2, BASP1, CREBRF, ARHGEF40, SLC44A2, PTGS2, MSL1, IL2RG, FPR2, GBP2, NAMPT, ERGIC1, JAML, LILRB3, MBP, LITAF, CD55, KDM6B, MYO1F, CYTH4, S100A8, MMP25, NCF2, TNFRSF1A, PTAFR, BCL6, ECE1, OGA, FOS, CXCR2, SHKBP1, DUSP1, RNF213, RICTOR, KCNJ2, PTPRC, SLC25A37, ARHGAP25, CEBPB, NCOA1, LRP10, STK4, CXCR1, LIMK2, ZFP36L1, SRGN, ADGRE2, KLF2, DGAT2, CMTM6

Column: 41598_2024_68109_MOESM2_ESM.xlsx-Myeloid_Clusters-Unnamed_9
Genes (195): AGTRAP, PSTPIP1, METTL9, RAB5IF, AIF1, RPLP0, MT-CO2, S100A10, EIF3K, VCAN, LYZ, CES1, TKT, NME2, VSIR, RPLP1, RPS27A, LTA4H, RPLP2, PADI4, NOP53, MGST1, ASGR2, PLBD1, FGR, RCSD1, CST3, RPL30, CCR2, RSRP1, CD48, RPS14, RPL39, ACTB, GIMAP7, S100A8, RPL7A, GABARAP, RNASEK, RPL19, C19orf38, LILRA5, PLP2, MT-CYB, ATP5F1E, JAML, CFP, S100A6, CD14, RPL11, RACK1, PRAM1, RPS18, CRIP1, TRIR, GRK2, LIMD2, FXYD5, CARD16, RPL18, SH3BGRL3, TMSB10, RPL6, NAPRT, GAPDH, EEF1A1, RPS17, FAU, UQCR11, TSPO, ATP5PD, SELENOH, MT-ND2, HACD4, RPL34, RPL35A, ARPC1B, NBPF19, MYO1G, COPS9, SELL, CD52, RPS15, S100A12, CORO1A, RNASE2, RPL7, RPS3, MT-ATP8, MPEG1, REX1BD, NACA, RPS26, EEF1D, RPL32, RPS13, ATP5ME, RBP7, RPL28, RIPOR2, CSTA, ATP5F1D, ARHGAP45, RPS23, CD300E, TALDO1, SMARCD3, SLC24A4, ATP5IF1, CLEC12A, S100A9, DUSP6, CTSS, ATP5MK, CYP1B1, RPS4Y1, GLIPR1, POU2F2, STXBP2, MNDA, FYB1, RPL29, RPS7, CDA, TRAPPC5, ATP6V0C, RPS8, RPS21, LGALS2, ATP5MG, RPS12, NRG1, PABPC1, CFD, SLC25A6, NBPF26, RPL26, ATP5MC2, S100A4, RPS4X, ATP5MC3, HBB, MS4A6A, STMP1, CD36, ATP5MF, NRGN, ASGR1, SEM1, NFE2, RPL10, ADGRE5, FOLR3, RPL12, ATP5F1A, NAIP, NCF1, PGD, AP1S2, FLNA, COX4I1, RPL8, FAAP20, ELOB, ATP5MJ, UBXN11, GSTP1, NUP214, CYBC1, PECAM1, FCN1, RPL18A, LST1, RPS3A, MT-CO1, RPS24, MCEMP1, RPS28, RPS9, RPL22, ADA2, SULT1A1, RPS15A, GIMAP1, AHNAK, MT-ND1, UBA52, MT-CO3, RPL37, RPL13, ITGB2, HK3, COTL1, PFDN5, BLVRB

Column: 41598_2024_68109_MOESM2_ESM.xlsx-Myeloid_Clusters-Unnamed_10
Genes (196): GPNMB, FNDC3B, ARRDC4, ATF5, MCUB, VCAN, RGCC, TMEM51, ANGPTL4, GPCPD1, LDHA, BZW1, MGAT1, ABCG1, ALOX5AP, EMP1, MIMS1, PDE4DIP, PGAM1, CD109, RNMT, SEMA6B, ITGA5, FCGR2B, CXCL8, EAF1, GUK1, PLAUR, SERF2, SPP1, P2RX4, MACROH2A1, FTH1, MT1X, NPC1, IER3, CANX, EIF1, FAM162A, P4HB, BCL2A1, CTSL, ARRDC3, RALA, CSTB, PHLDA1, BTG1, SLAMF9, RPS27L, ENO1, GPI, TNS1, TGM2, CDCP1, MT2A, ATP6V1G1, CTNNB1, ZFYVE16, CA2, RPL8, TMEM167A, CXCL3, PLIN2, ANXA5, BCAT1, PTPN12, MXI1, VDAC1, CD68, CD63, ADM, AK4, SLC43A3, ATP13A3, CCL20, CXCL2, FCGR3A, CTSD, FTL, HILPDA, ZNF385A, IL4I1, ENO2, HK2, MGST3, ERO1A, RHEB, TPT1, CDKN1A, GAPDH, SEC61G, CCL3, FBP1, SLC2A3, RIOK3, ELOC, HSP90B1, ZFP36L1, MCEMP1, SLC38A2, HMGA1, ARL8B, IRAK1, VIM, NPC2, CXXC5, ATP6V1F, OLR1, FLNA, PFKP, SLC25A19, SDC2, MARCO, ARLN, GRINA, VKORC1, S100A11, PIK3CB, ABCA1, GPX4, RNASET2, RPS28, DAB2, HPCAL1, KDM3A, P4HA1, NINJ1, IL1RN, RPL10, EML4, TIMP1, DHRS3, RAB1A, RAB13, RPL36, SLC2A1, ANXA2, ZNF292, MIF, ATF3, LGALS1, JUN, ZNF395, TPI1, GSTO1, PTMA, UGP2, FAM13A, COXFA4L3, SLC11A1, SNAPC1, RBPJ, DARS1, CTSB, SLC3A2, FN1, TMEM38B, LONP1, BHLHE40, BNIP3, ADSS1, BNIP3L, CEBPB, PPARG, PKM, RETN, EMP3, CLEC5A, PDXK, PPDPF, PDK1, LIMS1, LGALS3, SQSTM1, SCD, DDIT4, GBE1, SDC4, VEGFA, S100A10, IL3RA, CXCR4, ALDOA, CD44, FOSL2, BRI3, EGLN3, AGRP, FNIP2, FLT1, ANKRD37, NDRG1, PGK1, UPP1, INHBA, APLP2

Column: 41598_2024_68109_MOESM2_ESM.xlsx-Myeloid_Clusters-Unnamed_11
Genes (199): C19orf38, CASP1, RPL22, SERPINB1, PLBD1, LIMD2, RPL39, CD36, CALM2, BRI3, CORO1A, ZNF106, FCN1, RPS14, ANXA1, SERP1, FGL2, TYMP, RPL6, RPL29, STK17B, THEMIS2, S100A6, FLNA, RPL23, GIMAP1, S100A9, S100A4, EIF1, YWHAB, SMAP2, CD48, RPL15, CD55, ARPC1B, POU2F2, PGLS, SAMHD1, NACA, RILPL2, CAST, CYBB, HLA-B, EIF4A1, OAZ1, JUNB, LRRC25, RPLP2, RPL27A, PABPC1, MSN, LYST, EVI2B, FYN, MBD2, RPL5, RPS27, MTPN, SPTLC2, DUSP6, RPL18, PRKCB, RPS11, UTRN, FOS, RGS18, GLIPR1, RPL4, MT-ATP6, VSIR, GIMAP7, RPL26, ACTR2, CD300E, ERP29, PSAP, TNFSF13B, GIMAP4, CYBA, ZEB2, GIMAP8, LCP1, RPL41, RPS8, CEBPD, EEF1D, AHNAK, TMSB10, MYO1G, SLC25A6, CCDC69, RPS21, RPL13, RPS7, MAFB, CARD16, KLF13, RPL21, RPL37A, EMP3, H3-3A, GMFG, RPS15, TKT, CD52, MT-CYB, CPVL, PRELID1, LMO2, MPEG1, SCPEP1, S100A8, SH3BGRL3, PTP4A2, RPL19, TMT1A, CLEC12A, MT-CO2, CFP, USP3, MYCBP2, HLA-C, RPL27, ARPC3, IRAK3, CD302, RPL34, RPS23, RPS28, TNFRSF1B, RPL30, RPL18A, RPL38, RPL28, PYCARD, CST3, SERPINA1, MNDA, PLEKHO1, RPS10, RPL7A, EIF3A, FGR, RPL9, STXBP2, SLC7A7, CSTA, WASF2, MT-ND1, APLP2, RPL36A, WSB1, RPS13, AIF1, TNFSF10, RPS9, RPS16, RPS18, VCAN, GNAI2, CTSS, C1orf162, TSPO, PTPRC, ZFP36L2, BIN2, ITGB2, SCIMP, MT-CO1, MAP3K1, PFDN5, EFHD2, RPS29, CFD, CAPNS1, NUDT16, UBA52, LILRB2, PTPRE, TNFAIP2, RPL36, AP1S2, EEF1A1, RPL11, LST1, RPL37, RPLP1, RPL35A, RPS24, DDX5, MT-ND3, MT-CO3, LYZ, RPS2, CD37, COTL1, EEF2, ARPC2, LILRA5

Column: 41598_2024_68109_MOESM2_ESM.xlsx-Myeloid_Clusters-Unnamed_12
Genes (200): TUBA1A, KLF2, OAZ1, SLC2A6, RPL32, RASGRP2, PTMA, GCH1, RPL30, HCK, FCGR3A, CFD, ARPC1B, PLXNB2, COTL1, SPI1, RPL11, LILRB1, SAT1, PSAP, EVL, TKT, CAMK1, ICAM2, RPS19, CD300E, ITGAL, RHOB, FGD2, YBX1, CTSS, CDH23, GPBAR1, MAPKAPK3, NAP1L1, SPN, CX3CR1, EIF1, CALHM2, TESC, RPS3, PILRA, AIF1, SH2D3C, PRELID1, PSME2, NAAA, SLC25A6, SERPINA1, ABI3, S100A4, HLA-DPA1, ARHGDIB, RPS4X, RPL29, RPS15, EMP3, HIGD2A, S100A6, MT-ND3, WARS1, CASP1, ABRACL, MT-ND5, RPS15A, LIMD2, RPS12, CD48, LST1, PLAGL2, GIMAP1, LY6E, CORO1A, RPS7, CARD16, LYN, LILRB2, NEURL1, LILRA1, ARPC2, MT-CO3, IFITM3, FCN1, HK3, WSB1, RRAS, PKN1, RPL39, PFN1, BID, CLEC12A, PTPRC, MPEG1, TMSB10, RPS13, SCIMP, MTPN, CUX1, RPL19, RAP1B, MAFB, RPS27, HMOX1, RPS24, PYCARD, SLC7A7, CRIP1, PSMB9, CYTIP, RPS14, PECAM1, RGS19, UTRN, RPL10, STXBP2, TMSB4X, RPS27A, IFITM2, LILRA5, UNC119, RPL7A, AP2A1, ADISSP, NACA, TNFRSF1B, LRRC25, PPP1CA, MS4A7, CSF1R, RPL18A, MT-CO1, ACTB, GIMAP7, IFI30, DUSP6, TMPO, RPL8, RPL6, FLNA, RPL15, MT-CO2, FCER1G, CDKN1C, C19orf38, CYBB, RPL18, CD79B, FGL2, CFP, BIN2, RABGAP1L, POU2F2, OAS1, VAMP5, EEF1A1, FGR, RPL28, CD52, RPL5, PLAC8, RPS3A, PTP4A2, RPL26, TCF7L2, PAG1, NFKBIZ, FAM110A, RPL14, SIDT2, RPL12, SEPTIN9, SH3BP2, TIMP1, RPS23, PTPN6, SIGLEC10, RPL34, CST3, UCP2, MTSS1, MYO1G, CSK, LFNG, ATG3, RPS8, RPS9, FAU, MT-CYB, WASF2, ZNF703, ARPC3, HES4, ITGA4, SYTL1, MSN, DRAP1, RPL13, RHOC, LYST, PFDN5

Column: 41598_2024_68109_MOESM2_ESM.xlsx-Myeloid_Clusters-Unnamed_13
Genes (201): ANLN, NUSAP1, SMC4, RAD51AP1, RPN2, TMEM106C, HNRNPA1, COMMD4, MRPL51, TMSB10, GGH, NUCKS1, SKA2, HLA-DPA1, HLA-DRA, CBX3, CENPF, BANF1, CTSZ, MZT2A, HMGB1, DTYMK, ZWINT, ENY2, MKI67, NDC80, HNRNPAB, UQCC2, TMPO, HLA-DMA, C1QA, CKS2, RPL37A, CENPU, GSN, PTMS, ARL6IP1, COX8A, CALM1, YWHAH, HMGN1, AURKB, TMEM258, GSTP1, CHCHD2, KIF22, DCK, CENPM, RPS5, YBX1, PPIA, TYMS, HINT1, RPS3, SET, VAMP8, DEK, RHEB, H2AZ2, PRC1, CDCA3, RPS19, PTMA, PTTG1, BIRC5, KIF20B, TUBB, RPS23, CEP55, ERP29, CFL1, SNRPD1, DNAJC8, COX5A, PRDX3, CAPG, SNRPF, RPL35, TUBA1C, COX6A1, SHCBP1, PKM, TMEM160, FAM111A, ASPM, KIF11, TPX2, CENPK, NPC2, COX6C, CD74, PFN1, TIMM10, DDX39A, TOP2A, NASP, TK1, HNRNPA2B1, RPL23A, YWHAE, ZDHHC12, LSM5, ERH, MZT2B, KIFC1, ANAPC11, CKAP2L, SLC25A5, RANBP1, POMP, H4C3, RPLP0, VPS29, DBI, CLTA, RPA3, UBE2S, RPS18, LDHB, H2AX, DNMT1, RBBP7, CKS1B, ANP32B, YWHAQ, HMGN2, LSM3, NUF2, CENPW, GAPDH, GTSE1, NCAPG, TMEM14C, AP2S1, SMC2, ANP32E, CALR, LMNB1, CST3, TMED9, H2AZ1, UQCR10, SIVA1, TACC3, NCAPD2, CCNB2, SNRPG, CCNA2, NDUFS8, IDH2, PCLAF, RAN, SUMO2, PTGES3, MAD2L1, VDAC3, RGS10, RPL15, CKAP2, NDUFB11, DUT, NUDT1, COXFA4, SUMO3, CD81, NDUFB2, TUBA1B, TUBB4B, SRSF3, HLA-DPB1, RPSA, HSP90B1, KPNA2, UBE2C, UQCRH, NAP1L1, CDKN3, STMN1, RRM2, PA2G4, TPI1, HMGN3, HLA-DRB1, RPLP1, UQCRQ, UBB, HMGB2, HMMR, BUB3, HLA-DQB1, ENO1, HMGB3, PHF19, CDK1, CALM2, LDHA, TMEM14B, LSM4, RAD21, CBX5, SNRPB

Column: 41598_2024_68109_MOESM2_ESM.xlsx-Myeloid_Clusters-Unnamed_14
Genes (196): GPSM3, FOS, CSF2RB, LIMK2, S100A12, SLC25A37, MNDA, REG1A, CD93, EVI2B, BOD1L1, CREBRF, IQGAP1, CNN2, IL17RA, CD55, H2AC6, GMFG, PROK2, LRG1, ACTB, CXCR2, KCNJ15, ABTB1, CEL, SKAP2, AMY2A, SMAP2, ZFP36L1, CCPG1, TSC22D3, PLA2G1B, FFAR2, ADGRG3, CRISPLD2, PGGHG, RNF24, UBR2, TNFRSF10C, CREB5, IFITM2, VASP, CPA2, MSRB1, MMP9, CELF2, FPR2, H3-3A, FLOT2, CTSS, ALOX5AP, FCGR3B, LBR, LTB, R3HDM4, TALDO1, DDX3X, SLC2A3, OGA, SMCHD1, CELA3A, ORAI2, MME, FYB1, HLA-C, USP10, SORL1, WIPF1, NBEAL2, DAZAP2, CPB1, TMEM154, IL1R2, PTGS2, MCTP2, TUT7, CELA2A, RAB11FIP1, IVNS1ABP, PRSS3, CORO1A, JUNB, SRGN, CMTM2, GCA, ARHGAP45, NAMPT, NABP1, CPA1, ACTN1, SYNE2, IGF2R, H3-3B, RUBCNL, CXCR1, CTRB2, LCP1, RGS2, ICAM3, CYP4F3, PYGL, SOD2, CAP1, MBOAT7, MMP25, ITM2B, SEC14L1, LYST, MIDN, HLA-E, CD46, MCL1, G0S2, FGD3, PCNX1, RFLNB, MYO1F, EHD1, RNF149, S100A8, ZDHHC18, FRAT2, SDCBP, ATP5F1E, DGAT2, NCF1, REPS2, S1PR4, CTRB1, AQP9, JAML, DUSP1, GP2, PLXNC1, CELA3B, PRSS1, RESF1, MSL1, MEGF9, S100P, APOBEC3A, ARHGAP9, CLPS, PTEN, HSPA6, CFLAR, CDA, PADI4, RIPOR2, LRP10, PTPRC, FPR1, BCL6, SHKBP1, HYCC2, KLF2, ANP32A, RAB27A, CPD, VSIR, STK4, VNN2, NFE2, TXNIP, CTRC, IL6R, CMTM6, S100A9, MPZL3, NIN, IFRD1, XPO6, VMP1, ACSL1, RTN3, RASSF3, LITAF, MXD1, PNLIP, BASP1, HLA-B, SLC6A6, SSH2, MGAM, PELI1, STEAP4, LRRK2, UBN1, NCF4, RASSF2, NIBAN1, SELL, YPEL3, STX3, TUBA4A, CSF3R

Column: 41598_2024_68109_MOESM2_ESM.xlsx-Myeloid_Clusters-Unnamed_15
Genes (200): RPS23, PLAC8, RPS10, PTCRA, RPL10A, IRF8, PRKCB, GNG7, RPL37, RPS28, CD4, HLA-DPB1, ITM2C, CLEC4C, CD164, PLP2, RPSA, LILRB4, NACA, PHB1, SCAMP5, RPL11, RPS27A, EEF1D, CYB561A3, RPL15, RUNX2, RPS12, EEF1B2, TMED10, DNASE1L3, RPL4, PABPC1, SFT2D2, BLNK, SEL1L3, EEF1A1, MAP1A, RPL9, HNRNPA1, RPS15, LDHB, SERPINF1, CXCR3, RPS24, RRBP1, CTSC, RPL22, FAU, SPCS2, JCHAIN, PPIA, MPEG1, APP, TSPAN13, RPL23, PLD4, PTPRCAP, RPS11, RPL6, DERL3, RPS29, RPS27, GZMB, PLEK, RPL24, PACSIN1, RPL36, TCF4, NPM1, RPS19, RPS9, IL3RA, MZB1, RPL13A, SEC61G, SERBP1, SPCS1, RPL30, RPL37A, PTPRE, RPS18, HSP90B1, UGCG, COBLL1, HMGN1, IRF2BP2, ABHD15, RPL41, RPL3, RPL14, RPS2, RPS8, RPL34, RPL39, NIBAN3, GPR183, IRF4, COMMD6, HLA-DRA, RPL29, RPS14, DDX5, OFD1, CCDC88A, CLIC3, MEF2C, RPS7, GAPT, SLAMF7, LRRC26, RPS3A, UBE2J1, RPLP2, CNPY3, RPS26, RPS15A, LAMP5, RPLP0, RPL5, RPS5, OST4, SRP14, EEF2, VAMP8, STMN1, PTPRS, SMPD3, RPL10, RPS16, NUCB2, MAPKAPK2, GAS6, RPS6KA4, RPL12, RPS13, HERPUD1, PNISR, RPL32, RPL19, SLC15A4, CD2AP, SELL, SPIB, C12orf75, RPL21, FCHSD2, CLN8, RPL36A, PTMA, HIGD1A, HINT1, RPS6, RNASE6, ERN1, ZFAT, ERP29, RPS4X, PPP1R14B, RPS25, RPL35, C11orf58, PPIB, NOPCHAP1, HLA-DPA1, SEC61B, RPLP1, RPL23A, RPL17, TPM2, PPM1K, RPL35A, TRAM1, SUB1, RPL18, BCL11A, CHCHD2, SSR4, DCK, IRF7, RPL13, OGT, RPL27, RPS21, TRAF4, SCT, P2RY14, RPL26, CD74, UCP2, RPL18A, RPS3, PARK7, OSTC, LILRA4, MYL12A, RPL7A, CCDC50, SLC38A1, IDH3A

Column: 41598_2024_68109_MOESM2_ESM.xlsx-Myeloid_Clusters-Unnamed_16
Genes (198): CASP1, PLXNB2, AOAH, CD1D, NCF1, MPEG1, RPL9, RPS21, ATP5MF, OAZ1, RPS13, FYB1, FKBP1A, CLEC7A, MT-ND4, JAML, RPL19, RPL4, RPS3A, RPS15, GIMAP4, ACAP2, RPL38, RPL39, CYBA, LGALS2, NACA, PLEKHO1, APLP2, CD36, RPS7, BLVRB, TRIR, TPT1, RPL7, ATP5MG, RPL13, RPS27A, LFNG, CPVL, LILRB2, MNDA, RPL18A, LMO2, CD14, COTL1, RPL7A, RPL27, NAGK, MYO1F, KCTD12, RPS9, TMSB10, POU2F2, KIAA0930, RPS2, EEF1A1, LRP1, PRELID1, LYZ, HNRNPH1, MT-ATP6, IL17RA, MT-CO2, RPL21, COX4I1, RPLP2, RPL41, AP1S2, CORO1A, RPL37, VSIR, RPS14, MBNL1, CFP, ATP5MC2, EFHD2, RSRP1, RPS23, RPL22, RPS12, RPS3, RPL28, LYST, GSTP1, FGL2, NLRP1, TYMP, CTSS, RPL10, PYCARD, ELOB, GAS7, MT-ND3, RPL30, S100A12, ATP5F1D, GLIPR1, ZEB2, SERP1, IER2, RPL32, GRK2, PTP4A2, CD300E, CSTA, IL10RA, RPS24, S100A8, RPS8, LTA4H, CAST, EMP3, RPL23, RPL29, ARPC1B, GPX1, TKT, S100A4, GMFG, GRN, RPL26, FCN1, FOS, LIMD2, LCP1, ATP5MJ, MYO1G, LST1, TMSB4X, RPL35A, ATP5F1E, RPL6, RPS11, SERPINA1, RPL12, RPL15, RPLP1, CST3, NBPF10, UBA52, ASGR1, EIF1, ACTB, GIMAP1, ATP5ME, SAMHD1, PRKCB, GIMAP7, VCAN, RACK1, JUNB, KLF13, CEBPD, AIF1, PTPRC, GNAI2, ATP5MK, EHBP1L1, EEF2, RPL24, CD52, FGR, S100A9, EIF4A1, NUP214, TSPO, TNFAIP2, DMXL2, RPL5, MT-CO3, YWHAB, CLEC12A, DUSP6, RPS16, PABPC1, FLNA, S100A6, VMP1, RPS28, RPL18, RPS27, AHNAK, TNFRSF1B, RPL11, RPL36, CD48, CARD16, ARHGAP4, ADA2, MT-CO1, MS4A6A, RPL34, CYBB, SH3BGRL3, ACTR2, PFDN5, CD93

Column: 41598_2024_68109_MOESM2_ESM.xlsx-Myeloid_Clusters-Unnamed_17
Genes (195): TLE5, DUSP6, CFP, AHNAK, MT-CYB, RPLP1, CD48, SEPTIN9, RPL37A, PTP4A2, UBA52, CDKN1C, TPM3, TAF1B, RPS15A, LYZ, CYBB, NCF2, MNDA, MICU2, TNNT1, FAU, RPS15, RABGAP1L, MT-CO2, CD300E, JCHAIN, RPS24, RPS13, TCERG1, RBP7, DZIP3, RPS8, RPL7A, RPL13, AGTPBP1, RPL19, CAMKK2, BIN2, TPPP3, ITGAL, MEGF9, FCN1, COTL1, CAST, S100A9, TKT, EMB, FOLR3, EXOSC9, TPT1, NIN, RPL34, ZNF106, CDC42EP3, RPL6, NAP1L1, MT-ATP6, ATP5ME, VCAN, MBD2, RPS7, RPS20, RIPOR2, LMO2, RPS12, NUP214, RPS19, RACK1, CLEC7A, CSDE1, MT-ND1, RPL9, S100A4, HOOK3, STXBP2, RPL35A, AIF1, RPS28, TMEM170B, PSAP, SAMHD1, CPT1A, RPL29, RPL3, RPS29, S100A12, LST1, MATR3, RNF213, PPBP, RPLP2, RPS4X, AOAH, MSN, SRSF5, MPEG1, ATP5MG, PRELID1, TFAM, TRIM38, RPL36, MT-CO3, PRKCB, PELI3, CAPN2, RPL28, RPS27, PID1, RPS27A, ATP5PB, ADA2, CTSS, CDV3, RPL30, PF4, CKAP4, S100A10, RPS3, RPL4, PTMA, RPS23, RPL12, TLN1, RPL11, CYP1B1, RPL26, LGALS2, FGL2, POU2F2, LILRB1, RPL37, RPS11, PCGF5, EEF1A1, LCP1, S100A6, RPS9, FLNA, MYO1G, RPL23A, IGLL5, FAM89B, PABPC1, RPL10, CD36, RPS2, MACF1, EVI2B, PTPRC, RPL14, RPS6, MT-CO1, TMSB4X, ARPC1B, EIF4A1, MT-ND2, RPL41, RPL32, RPL18, S100A8, VIM, BRI3, PTGIR, RPL13A, PCNT, NAA38, ADGRE1, RPL22, UTRN, MT-ND4, RPL5, SPN, ITGA4, RPS18, RPL7, SLC2A6, RPL27A, PTGER2, RPL21, RPS3A, ATP5F1E, CIP2A, RPL39, MZB1, H1-3, MT-ND3, MON1B, TMSB10, ZEB2, RPS14, NACA, CSTA, TNFRSF1B, TMTC1

Column: 41598_2024_68109_MOESM2_ESM.xlsx-Myeloid_Clusters-Unnamed_18
Genes (195): RPL27A, RPL37A, RPL4, GLIPR1, CD74, HMGB1, SLC25A5, HLA-DMA, REG1A, RPL6, EIF3L, CST3, RPS21, RPS10, HLA-DPA1, CTRC, RPLP1, SRGAP2, RPL31, RPL24, PCBP2, MT-CYB, RPL39, RPL13, CSTA, EIF4A1, ATP5MC2, RPS6, CPA1, RPL5, RPS19, RPS14, RPL30, DDX5, AOAH, ATP5MJ, RPS7, RPL21, CHPT1, RPL32, EIF3E, RPS29, VSIR, RPS4X, RPL10A, RPS13, RPL7, ARPC3, AIF1, FCGRT, EIF4B, RPL19, VSIG4, GPX1, CLEC7A, RPLP0, FKBP5, MT-CO1, KCTD12, HCST, MT-ATP6, EEF1B2, FAU, CLEC4E, MT-ND2, EEF1A1, RPL26, ATP5F1B, CLPS, UBA52, PNLIP, HLA-DPB1, BTF3, RPS28, RPL41, MT-CO3, MT-ND1, TPT1, LYZ, RPL23, RPL10, BRI3, CD163, RPS24, RPL18A, RPS11, TOMM20, RPLP2, PTMA, IRAK3, RPL23A, RPS3, RPL28, RPL14, TRIR, RPL3, CEBPD, RPL35A, SPTLC2, RPL36, RNASE6, RPL9, RPS16, HNRNPA1, HLA-DMB, THBS1, FOS, CELA3A, SMAP2, RPS25, RPL38, RPL34, C1orf162, ATP5MG, NACA, RPL27, COPS9, AMY2A, MS4A6A, FCN1, ELOB, ADA2, PLA2G1B, RPL18, COX7C, PLXDC2, NOP53, RPL22, CPB1, RPS12, CTRB1, CTRB2, TOMM7, RPS26, RPS18, RPL13A, RPS2, RPS27A, RPL15, MT-ND3, IL13RA1, MT-ND5, MT-CO2, ATP5F1E, JUNB, GLRX, YBX3, CTSH, AP1S2, RPS27, YBX1, SLC25A6, DPYD, CPVL, RPL35, ATP5F1C, RPS8, ATP5MF, HLA-DRB1, RACK1, RPS23, RPL29, EIF3F, RPS15, RPL11, IFNGR1, GP2, CEL, CELA3B, SERP1, RPS3A, RPL7A, RPL37, PABPC1, ALDH2, HERPUD1, ATP5F1D, MACROH2A1, ATP5ME, CXCR4, HLA-DRA, RPS15A, CD1D, PRSS3, MT-ND4, CTSS, SAP30, RPL12, RPS9, RPL8, CELA2A, ATP5MC3, PRSS1, EEF2, RPS5

Column: 41598_2024_68109_MOESM2_ESM.xlsx-Myeloid_Clusters-Unnamed_19
Genes (197): RPS27, VIM, BMP2K, RPL21, SOCS1, HLA-DRB1, COXFA4, PDIA3, CD81, RPS7, NUCLEOLIN, RPS23, RPL18, HIF1A, RPS25, CANX, RPL23A, RPS15, ATP5MG, MT-ND1, HSP90AA1, ATP5F1E, REX1BD, LMO4, RPL37, RPL11, MT-ND5, TOMM7, RPL13, CALM1, ATP5MF, SUMO2, ATP5F1B, ARHGAP18, RBM39, ARL6IP4, RPL30, ATP5PD, FAU, RPS16, RACK1, RPLP2, HLA-DMA, HNRNPA3, HLA-DPB1, TPT1, RPS14, EEF1B2, ATP5PB, RPL4, RPL7A, RPL38, RPL22, HSPA1A, CAPZB, SLC18A2, MT-ATP6, RPL26, IL33R, RPL36AL, TMEM176B, RPL36, CD74, HLA-DRA, IL18, GATA2, NSMCE1, RPS3A, RPL27A, LDHB, SRI, SARAF, RPS4X, RPS20, HSP90AB1, LAPTM4A, RPL32, ATP5MC2, RGS1, LTC4S, HSPA1B, RPL19, HNRNPA1, EIF4A1, HMGB1, BTG1, CAPG, MATR3, OST4, RPL27, SON, CPA3, RPS21, DDIT4, DDX24, HLA-DPA1, SWAP70, MT-ND4, MT-ND3, RPL3, RPL35, JUN, RPL36A, XRCC5, RPL15, LIMS1, UBB, SNU13, HLA-DQA2, RPL35A, RPS26, RPSA, MT-CYB, HNRNPA2B1, GNAS, ACSL4, TSC22D3, FOXP1, RPS12, RPS28, ALOX5AP, BEX4, SRP14, RPL10, CD69, NPM1, HLA-DQB1, SET, UQCRB, RPS6, COX7C, NACA, RPL39, UBA52, MT-CO1, RPS27A, ATP5MK, AKAP13, HSP90B1, EEF1A1, RPL34, RPL24, RPS8, RPL10A, RPS15A, RPLP1, RPL23, KIT, SAMSN1, RPS5, HLA-DQA1, SERBP1, BTK, RPS3, VWA5A, RPS11, RPL5, EDF1, GSN, EIF5B, H4C3, RPS10, CLU, ATP5ME, NOL7, MT-CO3, RPL37A, TRIR, HLA-DRB5, RPS29, RPS2, RPL9, PTGS1, RPS24, TPSAB1, ATP5IF1, CD9, RPS13, RPL12, MT-CO2, TIMP3, NUCKS1, ETS2, RPS19, RPL41, PEBP1, PTMA, RPS18, ATP5PF, HPGDS, RPL14, SF3B1, GNPTAB, GPX1, SEPTIN7, YWHAH, CD63

Column: 41598_2024_68109_MOESM2_ESM.xlsx-Myeloid_Clusters-Unnamed_20
Genes (189): RPL38, MT-CO1, RPL8, CREG1, FAU, RPS2, AIF1, RPS12, RBIS, HLA-A, MS4A4A, ELOB, RPS8, LY96, RPL31, HLA-DMA, ATP5MC2, IGF1, MT-CO3, INS, RPLP2, RPL22, MRC1, C11orf96, COX7C, RPS3, MGP, SARAF, ATP5MG, HLA-DQA2, CALHM6, MICOS10, RPS17, PTMS, RPL10, C1QB, FCGR2A, GNAS, MICOS13, HLA-DQA1, RPS19, RPL15, RNASEK, RPL26, F13A1, FOLR2, RPS29, TPT1, GPR34, RPL36, UQCRB, RGS10, RPLP1, A2M, ATP5F1D, RPS20, RPL23, RPL13, HLA-DRB1, SELENOT, RACK1, HLA-DPA1, EEF1G, RPL14, RPL17, RPL30, CST3, GABARAP, RPL13A, PRXL2A, RTRAF, HLA-DMB, EIF1, MT-ATP6, RPS10, HLA-DPB1, RPS23, RPL11, FKBP5, PFDN5, ATP5MK, SLCO2B1, RPS3A, NDUFB8, TMBIM4, B2M, HLA-DRA, RPS18, RPS25, RPS27A, RPL41, PTMA, PECAM1, RPL39, ATP5PO, RPL27, RPS24, RPS15, MS4A6A, RPL36A, CD81, APOC1, C1QC, CD74, EEF1B2, RPS14, MT2A, TMSB4X, COPS9, RPL12, RPL23A, PLAAT3, DBNDD2, DBI, SNX6, RPL7, C1QA, NPC2, SMIM20, FCGRT, ATP5F1A, RPL37, CD163, PLTP, MAF, RPL37A, RPL32, MT-ND1, RPL18A, RPL35A, RPL21, SEPTIN2, CIAO2A, RPS11, RPL9, RPS5, ATP6V0C, RPL6, RPL5, EMB, FTL, SELENOP, EEF1A1, RPL35, MT-CYB, RPS28, ITM2B, HLA-DOA, TRIR, TRAPPC5, NME2, ATP5PF, RPL3, RPS27, RPL27A, PTGDS, CTSZ, APOE, LGMN, NAP1L1, RPS4X, RPS15A, MSR1, SELENOH, RPL29, CPVL, RPL28, RPS21, TOMM6, MT-ND2, HLA-DQB1, RPL10A, ADA2, RPS16, RPS6, TLE5, TMSB10, MT-ND3, RPL34, CD59, ATP5F1E, CRTAP, ATP5ME, NOP53, BST2, RPL19, CTSC, UQCR11, CD302

Column: 41598_2024_68109_MOESM2_ESM.xlsx-Myeloid_Clusters-Unnamed_21
Genes (196): RPS24, CD7, ANKRD12, LYZ, RPS8, HLA-DRB1, TNNI2, RPLP2, GPX1, RPL10A, RPS5, LTA4H, OTOA, EIF1, APOE, HLA-DRB5, NACA, GPNMB, RPS7, FOXP3, RPS15A, CD52, MARCO, H1-10, APOBEC3D, HNRNPH1, CTSC, RPS23, RPS4Y1, RPL32, RPLP1, ACE, RPSA2, RPS29, RPS10, TDRD3, RPL6, TTC19, CALR, NBR1, REX1BD, RPS15, RPL9, TMSB4X, FXYD5, RPL5, HBA1, HLA-DPA1, CTSH, CAPNS1, HLA-A, PDIA6, CD28, CD3G, RPS12, CD2, RPS19, RPS13, ORAI3, TSPAN4, TNFRSF18, APOC1, RPL36, MTA1, SEPTIN1, RACK1, HBA2, CD14, RPLP0, LAT, CYP27A1, RPL39, APOL4, VSIG4, RPL22, RPL36A, ATP5F1E, LRPAP1, CFD, RPL12, LDHB, LIPA, NPC2, BTBD19, ITK, RPL11, RPS9, JMJD8, MEGF8, CTSD, RPS16, RPL24, CD81, RPS21, RPL19, RPSA, RPL38, RPL15, IL32, SNCA, LDLRAP1, RPL34, MYDGF, UQCRB, RPL28, SYNC, FTL, ASAH1, ALDH1A1, RPS6, RPL30, RPS28, RPS27A, RPL7A, CD74, RPS2, RPS26, MROH6, CREB3, TNFRSF25, RPS25, CD3E, HLA-B, MT-ATP6, ELOB, RPL10, HNRNPA1, CTSA, CYBB, CD3D, FCGRT, HEXA, PLA2G7, HLA-DQA1, RPS18, DSN1, AARS1, VPS29, SARAF, RPS14, RPL21, GLIPR1, RPL18A, RPL13, PTPRCAP, GIMAP5, ATP5MC2, RPL29, RPS3A, CHCHD10, SLC25A6, BRI3, RPL26, SCCPDH, RPL18, KCNMA1, YBX1, GRN, HBB, TPT1, RPL3, RPL37A, RPL8, HLA-DRA, EIF4A2, ACTB, LTB, M6PR, RPL35, RPL41, CD68, RPS4X, MT-ND3, RPL37, RPS27, ACP5, NOSIP, MRC1, SPARC, RPL35A, NCK2, HTRA4, RPL27A, RPL23A, RPS3, ZNF37A, CYBA, PRDX1, RPL27, C1orf56, CTSS, TLE5, GZMM, MYC, EEF1A1, ATP5F1D

Column: 41598_2024_68109_MOESM2_ESM.xlsx-T_Cell_Clusters-Unnamed_1
Genes (196): STK17B, RABAC1, DUSP2, ARHGAP18, REG1A, GPR171, IER5L, ITGAE, CD8B, SYTL2, CTSW, SEPTIN7, GALNT2, GZMA, JAML, CD99, CTRB2, SRGAP3, GZMB, ABI3, AMY2A, ATP10D, CD53, ALOX5AP, LDLRAD4, CD96, HMGB1, CTRC, LEPROTL1, MT-ND1, NCF1, ITGA1, HOPX, NBL1, IL32, GUK1, CD9, GNAS, CAPG, TOB1, RBPJ, BTG1, PFKFB3, METRNL, GZMH, LGALS1, PNLIP, CXCR4, MT-CO1, SPRY1, HMGB2, CD69, S100A10, EMB, MYL12B, SYCN, CHST12, LGALS3, LAG3, APOBEC3G, SOCS1, KLRC1, PTPN22, PIP4K2A, SYTL3, S100A4, CD7, PARP8, JUN, GABARAPL1, LYAR, CTSD, GLIPR1, NIBAN1, SMAD7, SAP30, CELA3B, PRDM1, S100A6, HLA-C, CD3G, KLRK1, HERPUD1, H3-3B, XCL2, H1-10, RGS1, CD3E, KLF13, KLRC2, SRSF7, UBL3, DUSP1, CD3D, LCP1, SMURF2, KLF6, MT-ATP6, ITM2C, AKAP13, CPA1, MYBL1, UBC, MXRA7, PGK1, UBE2S, FOSB, CELA3A, DDX24, CD63, PDCD4, ZFP36, PTMA, SNTB2, GCHFR, GP2, CD2, YBX3, CCL5, CCL4, EIF1, PTGER4, G3BP2, CNOT6L, MSH3, CBLB, ID2, AUTS2, SLC7A5, SAMSN1, ATP1B1, CLEC2B, CLIC1, AOAH, CTRB1, JMJD6, FKBP5, CPB1, VIM, TNFSF14, B2M, RUNX3, GLUL, DAPK2, SH3BGRL3, NKG7, ANXA1, TERF2IP, HSP90AA1, ITM2B, STK17A, CDV3, KLRD1, TMSB4X, SRGN, CD55, CD81, OXNAD1, PLEKHO1, MT-ND4, BLOC1S1, XCL1, JUND, RAB27A, PERP, STOM, CXCR6, TNFAIP3, ANKRD28, PDCD1, CLPS, PDE4D, MT-ND3, THEMIS, PLA2G1B, IQGAP1, CEL, CCR5, CD8A, TSC22D3, CXCR3, TUBA4A, DDIT4, ZNF683, CEBPB, ARF6, SLA2, PRSS1, HCST, CKLF, TMX4, APBA2, CYTIP, ZFP36L2, MT-ND2, FKBP11

Column: 41598_2024_68109_MOESM2_ESM.xlsx-T_Cell_Clusters-Unnamed_2
Genes (194): C12orf57, BTF3, EPHX2, ADTRP, RPL36A, RPL36, FYB1, TIAM1, ATP5MC2, RPL13A, RPS13, RPLP2, SMDT1, SLC25A6, SERINC5, ATP5F1E, SNRPD2, FAU, ERP29, RPS15A, CCR7, LIME1, NME2, ALKBH7, OXA1L, RPS3, RPL31, PABPC1, RPS27, IL6ST, MYC, TOMM7, RPL23, RPL37, IL7R, RPL18A, RPL7, RPS15, RPS26, RIPOR2, RPLP1, EIF4B, RPS27A, SESN3, RPL21, SPINT2, RPL24, PLSCR3, ATP5PO, NOSIP, HNRNPA1, NACA, RPS12, RPL15, LPAR6, TMSB10, LIMD2, ACTN1, RPL10, LEF1, RPL9, RPS2, RPS24, RPS11, RPS8, RPS4X, RPS21, BEX3, BACH2, SH3YL1, RPS25, RPL30, LDHB, TMEM123, FCMR, CD27, RPL12, NOP53, RGS10, MT-ND4L, DGKA, RPL17, RPL27, RPS19, EIF3E, RPL32, TRABD2A, RPL35, TLE5, HINT1, GIMAP7, RPL11, RPS17, TPT1, C1orf162, UBA52, RPL13, EIF3H, TCF7, RPL19, EIF3L, RASGRP2, FLT3LG, RPL26, FHIT, EEF1A1, RPL38, RPS3A, RPL5, SLC40A1, RPS5, RPS29, RACK1, RPL37A, CD52, RPS23, RPS7, RPL8, PFDN5, EIF2S3, GIMAP1, NSA2, RSL1D1, SELENOH, EEF2, IL6R, RPS6, RPL28, RIC3, THOC3, IFITM1, ATP5PD, RPSA, RPL23A, RPL4, SARAF, CRIP2, MCUB, AQP3, COX7C, EIF3K, RPL34, ATP5MG, MAL, RPS18, RPL29, CD4, RPL22, EEF1G, GPSM3, RPL39, SELL, LTB, ANKRD55, EIF3F, RPS14, INPP4B, RPS20, MT-ND6, RPL18, LDLRAP1, HSPB1, TMEM204, EEF1B2, CAMK4, TCEA3, COMMD6, EEF1D, RPL14, NBPF15, STMN3, NPM1, RPL7A, S1PR1, FBL, TSHZ2, COX4I1, RPL3, TESPA1, RPS9, ARMH1, RPLP0, MT-ATP8, RPS4Y1, RPL6, RPL35A, RNASET2, FXYD5, ST13, PASK, RPS16, RPS28, UXT, RPL10A
